Gene lists read by software from the paper's tables and supplementary files (Rummagene). Names were converted to human gene symbols, whatever the organism studied; row order is not kept.

Genes (2142): A4GALT AASS ABCA1 ABCA2 ABCA6 ABCB1 ABCB4 ABCC4 ABHD15 ABHD4 ABHD8 ABTB1 ABTB2 ACAA2 ACACB ACAP3 ACCS ACIN1 ACOT4 ACOT7 ACP2 ACP5 ACSM1 ACSS2 ACTA2 ACTN1 ACTN2 ACY3 ADA ADA2 ADAM15 ADAM9 ADAMTS12 ADAP1 ADARB1 ADAT3 ADCY6 ADD2 ADGRE1 ADGRE2 ADGRG1 ADGRG3 ADM ADPRH AEBP1 AFF1 AFF2 AFF3 AGAP3 AGBL2 AGER AGPAT4 AHCYL2 AHDC1 AHNAK AHNAK2 AHR AHRR AICDA AIF1 AIM2 AK4 AKAP12 AKAP5 AKR1C1 AKT1S1 ALAS2 ALDH16A1 ALDH1B1 ALDH1L1 ALDH1L2 ALKAL2 ALPK2 AMDHD2 AMH AMOTL1 ANAPC2 ANGPTL1 ANKDD1A ANKLE1 ANKRD13D ANKRD22 ANKRD24 ANKRD29 ANKRD33B ANKRD36 ANKRD55 ANKS6 ANLN ANO5 ANO9 ANOS1 ANPEP ANTXR2 ANXA1 AP1S1 AP2B1 APBB1 APBB3 APH1A APOBEC3A APOBEC3B APOL1 APOL2 APP AQP3 AQP9 ARAP2 AREG ARFIP2 ARG1 ARHGAP10 ARHGAP11A ARHGAP17 ARHGAP24 ARHGAP32 ARHGAP33 ARHGAP42 ARHGAP6 ARHGEF25 ARHGEF3 ARID5A ARL4A ARL4C ARL4D ARMC2 ARMC9 ARMH1 ARR3 ARRB2 ARRDC1 ARRDC2 ARRDC4 ARSA ARSI ASAP3 ASB13 ASB14 ASB16 ASB2 ASB9 ASF1B ASPM ASRGL1 ASS1 ATAD2 ATF3 ATF5 ATN1 ATP11A ATP12A ATP2B4 ATP8B3 ATPSCKMT ATRIP AURKA AURKB AVP AVPI1 AXIN1 AXIN2 AZU1 B3GALNT1 B3GALT6 B4GALT2 B4GALT6 BACE2 BACH2 BAIAP2L1 BAIAP3 BATF BATF3 BAX BBC3 BCAN BCAR3 BCAT1 BCKDK BCL2 BCL2L1 BCL7C BCL9L BCR BEND4 BEND5 BEX3 BFSP2 BHLHE22 BHLHE41 BID BIK BIN2 BIRC5 BLMH BLVRA BMAL2 BMP7 BNC2 BNIP3 BPNT1 BRCA1 BRCA2 BRIP1 BSPRY BTBD2 BTLA BTN3A2 BTN3A3 BUB1 BUB1B BYSL C10orf95 C11orf21 C12orf42 C12orf75 C16orf86 C18orf54 C19orf44 C1GALT1C1 C1QTNF3 C1orf162 C1orf216 C1orf56 C1orf74 C20orf96 C3orf18 C3orf52 C4orf46 C5AR1 C5orf34 C6orf52 C8orf82 CA11 CA14 CA2 CABLES1 CABP1 CABP4 CABP5 CACNA1D CACNA2D1 CACNG6 CADM1 CADPS CADPS2 CALHM2 CALHM6 CAMK1 CAMK1D CAMK2B CAMK2N1 CAMKK2 CAMP CAPG CAPN2 CAPN3 CAPS CARMIL1 CARNS1 CASP10 CASZ1 CAV1 CAVIN1 CAVIN2 CBLN2 CBR3 CBS CBX2 CCDC102A CCDC150 CCDC154 CCDC159 CCDC191 CCDC28B CCDC34 CCDC39 CCDC51 CCDC71 CCDC74B CCDC85B CCDC88A CCDC9B CCL1 CCL17 CCL2 CCL22 CCL4 CCM2 CCNA1 CCNA2 CCNB1 CCNB2 CCND2 CCNE2 CCNF CCR1 CCR2 CCR3 CCR6 CCR7 CCR9 CD109 CD14 CD163 CD1A CD1C CD1D CD2 CD200 CD200R1 CD226 CD27 CD274 CD276 CD300A CD300LF CD34 CD36 CD38 CD3D CD3E CD6 CD69 CD70 CD72 CD80 CD9 CD93 CDA CDC20 CDC25A CDC25C CDC34 CDC42BPA CDC42BPB CDC42EP4 CDC45 CDC6 CDCA2 CDCA3 CDCA5 CDCA7 CDCA8 CDH1 CDH2 CDHR3 CDK1 CDK5R1 CDK6 CDKN1A CDKN1C CDKN2C CDKN2D CDKN3 CDR2 CDT1 CDYL2 CEBPB CELSR3 CEMIP2 CEND1 CENPA CENPB CENPE CENPF CENPH CENPI CENPK CENPN CENPQ CENPT CENPV CENPW CEP126 CEP55 CFAP20DC CFAP410 CFAP57 CFAP73 CFP CHAC1 CHAC2 CHAD CHAF1B CHCHD1 CHDH CHEK1 CHI3L1 CHML CHPF CHPT1 CHRM4 CHRNA6 CHST14 CIBAR1 CIITA CIP2A CISH CIT CITED2 CIZ1 CKAP2L CKAP4 CKB CLC CLCN4 CLDN1 CLDN12 CLDN15 CLDN16 CLDN20 CLEC12A CLEC2B CLEC4A CLEC4C CLEC7A CLIC2 CLIC6 CLIP2 CLMB CLMN CLPB CLPTM1 CLSPN CMPK2 CMTM5 CNFN CNN3 CNOT3 CNR1 CNTLN CNTNAP2 COL16A1 COL18A1 COL19A1 COL4A3 COL4A4 COL4A5 COL5A3 COLEC10 CORO1B CORO2B CORO6 CORO7 CPA3 CPA4 CPM CPOX CPVL CPXM1 CPXM2 CR1 CRABP2 CRACR2B CREB3L2 CREM CRHBP CRIP2 CRIP3 CRP CRTC1 CRY1 CRYBA1 CSF1 CSF1R CSF3R CSGALNACT1 CSRNP3 CST3 CST7 CSTA CSTF2T CTH CTNNAL1 CTNNBIP1 CTSC CTSF CTSG CTSO CTTN CTTNBP2NL CUBN CX3CR1 CXCL1 CXCL10 CXCL13 CXCL14 CXCL16 CXCL2 CXCL5 CXCL8 CXCL9 CXCR3 CXCR5 CXorf65 CYB561 CYB5R5 CYFIP1 CYP1A1 CYP1B1 CYP4F3 CYS1 CYSLTR1 CYTL1 D2HGDH DAAM2 DAPK1 DAZL DBN1 DBNDD1 DCAF12 DCK DCLK2 DCLRE1A DCLRE1B DDIAS DDIT4L DDT DDX3Y DDX60 DDX60L DEFA4 DEPDC1 DEPDC1B DGAT1 DGKI DGKQ DGKZ DHCR24 DHCR7 DHRS9 DHX38 DHX58 DIAPH3 DIPK1B DIRAS1 DISP1 DLG5 DLGAP5 DLL1 DLX2 DMC1 DMD DMWD DMXL2 DNA2 DNAH1 DNAH8 DNAI2 DNAJB5 DNAJC11 DNASE1 DNASE2 DNER DNM2 DNMT3A DNMT3B DOCK5 DOHH DOK7 DOLPP1 DONSON DOP1B DPCD DPEP2 DPEP3 DPF3 DPPA4 DRC10 DSC2 DSC3 DSCC1 DSG2 DSP DSTN DTL DTNA DTX3 DTX3L DTX4 DUS3L DUSP1 DUSP10 DUSP16 DUSP2 DUSP4 DUSP5 DUSP6 DUSP7 DUSP8 E2F1 E2F2 E2F6 E2F7 E2F8 EBI3 ECEL1 ECT2 EDA2R EEF1AKMT1 EEIG1 EFNA5 EGR1 EGR2 EGR3 EGR4 EHBP1L1 EIF1AY ELANE ELF4 ELK1 ELOVL6 EME1 EME2 EMILIN2 EML6 EMP3 ENO2 ENOSF1 EOMES EPAS1 EPB42 EPDR1 EPHA4 EPHB1 EPHB6 EPHX1 EPOP ERBB2 ERCC6L ERF ERI2 ERICH5 ERLIN1 ERMN ERP27 ESCO2 ESPL1 ESPNL ETHE1 ETV5 EVC2 EVI5L EXO1 EXOC3 EXOSC4 EXTL2 EYA2 F13A1 F2R F5 FA2H FAAP100 FABP3 FADS1 FADS2 FAM114A1 FAM117B FAM135B FAM184A FAM241A FANCI FAS FASN FAT3 FBLN2 FBN1 FBP1 FBXL15 FBXL18 FBXL7 FBXO16 FBXO43 FBXW5 FCAMR FCER1A FCER1G FCER2 FCGBP FCGR2B FCGR3B FCGRT FCN1 FCRL1 FCRL4 FCRLB FDXR FEZ1 FGD4 FGD6 FGFBP1 FGFBP2 FGL2 FGR FHIP1A FHL1 FHOD1 FHOD3 FIRRM FIZ1 FKBP8 FLNB FLRT3 FMNL3 FNDC1 FNDC11 FNDC3B FNIP2 FOS FOSB FOSL2 FOXF1 FOXM1 FOXRED2 FPR1 FRAS1 FSCN1 FSD1L FSTL3 FUZ FXYD7 FYB1 FZD6 G6PD GAA GAB1 GABARAPL1 GABBR1 GABRA4 GALE GALK1 GALNT14 GALNT3 GANC GAPT GAS2L3 GAS6 GATA2 GATA3 GATD1 GATM GCAT GCGR GCHFR GCLC GCM1 GCNT1 GDA GDF15 GDPD3 GEM GEMIN6 GFI1 GGH GGT7 GIMAP4 GIMAP5 GIMAP6 GIMAP7 GIMAP8 GINS1 GINS2 GINS3 GIPR GJC1 GK GLI4 GLIPR2 GLTPD2 GMDS GMNN GNA15 GNAQ GNB2 GNB4 GNG12 GNG4 GNG8 GNGT2 GNLY GNRH1 GOLM1 GOLPH3L GON7 GP1BA GPA33 GPAT2 GPC2 GPC4 GPC5 GPHA2 GPM6A GPN3 GPNMB GPR137B GPR146 GPR15 GPR174 GPR18 GPR183 GPR19 GPR22 GPR3 GPR35 GPR52 GPR55 GPR82 GPRASP1 GPRC5D GPS1 GPSM2 GPT2 GPX2 GRAMD1B GRAP2 GRIN2A GRINA GRK2 GSDMB GUCY1B1 GZMA GZMB GZMH GZMK H1-0 H1-1 H1-10 H1-3 H1-4 H1-5 H2AC13 H2AC14 H2AC16 H2AC17 H2AC4 H2AC6 H2AC8 H2AX H2BC14 H2BC15 H2BC17 H2BC21 H2BC3 H2BC5 H2BC9 H3C1 H3C10 H3C11 H3C2 H3C3 H3C7 H3C8 H4C1 H4C11 H4C13 H4C2 H4C3 H4C5 H4C8 HAGHL HASPIN HBB HBD HCK HDAC9 HDC HDGFL3 HECW2 HEG1 HELLS HEPH HERC5 HERC6 HES1 HES4 HEY1 HFE HHEX HIC2 HIPK2 HJURP HLA-DOA HLA-DQB2 HLX HMGB3 HMGN5 HMHB1 HMMR HMOX1 HMX2 HNF1B HNRNPUL2 HOMER3 HOOK1 HOOK2 HOPX HOXA1 HOXA3 HOXB3 HOXB7 HPS6 HRH4 HS3ST1 HSF1 HSPA2 HSPA4L HTR3A HUS1B HYOU1 ICAM1 ICOS ICOSLG ID2 IDO1 IER3 IFI27L1 IFI44 IFI44L IFI6 IFIT1 IFIT2 IFIT3 IFNK IFT122 IFT81 IGF1R IGF2BP1 IGF2BP3 IGFBP4 IGLL1 IGSF1 IGSF3 IKBIP IKZF2 IL10 IL11RA IL12A IL13RA1 IL15 IL15RA IL17RB IL18RAP IL1A IL1B IL1RN IL21R IL23R IL24 IL2RB IL32 IL33R IL3RA IL40 IL4I1 IL4R IL6 IL6R IL6ST IL7R IMPDH1 INAVA INCENP INF2 INHBE INPP5E INPPL1 INTS1 INTS2 IPCEF1 IQCN IQGAP2 IQGAP3 IQSEC1 IRF2 IRF2BP1 IRS2 ISYNA1 ITGAM ITGAV ITGAX ITGB8 ITK ITM2C ITPR1 ITPRIPL1 ITPRIPL2 IVL JAM3 JAZF1 JMY JUNB JUP KANK2 KATNIP KCNA3 KCNC3 KCNE3 KCNG1 KCNH2 KCNH8 KCNIP2 KCNJ13 KCNK1 KCNK17 KCNK5 KCNK6 KCNMB1 KCNN3 KCNQ1 KCTD11 KDM5D KEAP1 KHDRBS2 KIAA1217 KIAA1671 KIF11 KIF14 KIF15 KIF18A KIF18B KIF20A KIF21A KIF21B KIF23 KIF26B KIF2C KIF4A KIFC1 KIFC2 KIT KLF11 KLF16 KLF2 KLF3 KLF4 KLF8 KLF9 KLHDC1 KLHL13 KLHL23 KLRB1 KLRF1 KMT5C KNL1 KRABD3 KREMEN2 KRT18 KRT7 KSR2 L3MBTL3 LAIR1 LAMC1 LAMP3 LAPTM4B LARGE1 LARGE2 LARP6 LAX1 LBH LCE1E LCN2 LDAH LDLR LDLRAP1 LDOC1 LEMD2 LENG8 LFNG LGALS12 LGALS14 LGALS3 LHFPL6 LHPP LHX2 LIF LIMA1 LIMD1 LIME1 LIMK1 LIMK2 LIN9 LIPG LIX1 LMAN2L LMCD1 LMNA LMNB1 LMNB2 LMO2 LMO3 LOXL2 LPAR1 LPAR5 LPCAT2 LPCAT4 LRATD2 LRP1 LRP8 LRRC1 LRRC18 LRRC20 LRRC32 LRRC42 LRRK2 LRRN1 LRRN2 LSAMP LSM11 LSR LTA LTB LTB4R LTBP1 LTF LTK LXN LY6E LYPD6B LYSMD1 LYST LYZ MAD2L1 MAF MAFB MAFF MAGI1 MAML2 MANEA MAOA MAP1LC3A MAP2K6 MAP3K12 MAP7 MAPK10 MAPK7 MAPKBP1 MARCHF1 MARCHF9 MARCKS MARK2 MASP2 MASTL MATCAP1 MATN1 MBD3 MBLAC2 MBOAT1 MBOAT2 MCAT MCM10 MCM6 MCOLN2 MCRIP2 MEGF6 MEIS2 MELK MELTF METRNL METTL1 METTL13 MFSD6L MGAT3 MGAT4B MGAT5 MGLL MGST1 MGST2 MIB2 MID2 MIDN MIER2 MIGA2 MIIP MINPP1 MIX23 MIXL1 MKI67 MKS1 MLKL MME MMP11 MMP14 MMP17 MMP20 MMP7 MMRN1 MND1 MNDA MNS1 MOGS MON1A MPEG1 MPND MPO MPST MPV17 MPZ MRPL12 MRPL17 MRPL34 MRPL35 MS4A3 MS4A6A MSH2 MSRB2 MSRB3 MSX1 MT1E MTA2 MTHFD1L MTHFD2 MTSS1 MUC19 MUC8 MVK MXD3 MXD4 MXI1 MYB MYBL1 MYBL2 MYH10 MYH7B MYL4 MYL9 MYO15B MYO18A MYO1D MYO1E MYO1F MYO6 MYO7B MYPOP NAAA NAB2 NAGA NAP1L2 NBEAL2 NCALD NCAPG NCAPG2 NCAPH NCKAP1 NCOR2 NCR2 NCR3 NDC80 NDFIP2 NDN NDOR1 NDRG1 NDUFAF1 NECAB3 NEIL3 NEK2 NETO1 NETO2 NFATC4 NFE2 NFKBID NHLRC4 NHSL1 NHSL2 NIBAN1 NIBAN3 NID1 NINJ1 NIPAL4 NKG7 NLGN4Y NLRP1 NLRP11 NLRP12 NLRP4 NLRX1 NME3 NMT2 NMU NNAT NOC2L NOL3 NOL4L NOPCHAP1 NOXA1 NPEPL1 NPHP4 NPM2 NPNT NPR2 NR1D2 NR1H2 NR3C2 NR4A1 NR4A2 NR4A3 NRARP NRG2 NRGN NRIP2 NSUN7 NT5C1A NT5DC2 NT5E NTRK2 NUCB2 NUDCD1 NUDT18 NUF2 NUSAP1 NXPH3 NXPH4 OAS1 OAS3 OASL OBSCN OGDH OIP5 OLIG1 OPN3 OR13C4 OR2B6 ORC1 OSM OTUD7B OVGP1 OVOL1 OXER1 P2RY12 P2RY14 P3H1 P4HA2 P4HB PABPC1L PACS2 PAIP2B PAK1IP1 PALLD PAM PANK1 PAPLN PAQR4 PAQR8 PARD3 PARP15 PARS2 PARVB PATL2 PAWR PAXX PBK PBX4 PCBD1 PCDH7 PCDH9 PCLAF PCNX3 PCOLCE2 PCTP PCYT2 PDCD1LG2 PDE10A PDE1B PDE3B PDE4A PDE7B PDE9A PDGFD PDIA4 PDIA5 PDK4 PDLIM7 PELI2 PER1 PERP PEX11A PEX12 PF4 PF4V1 PFKFB2 PFKL PGBD5 PGGHG PGLYRP4 PHC2 PHETA1 PHF13 PHF19 PHGDH PHKG1 PHLDA3 PHLDB2 PHLDB3 PHPT1 PIF1 PIGM PIGR PIGZ PIK3CD PIK3IP1 PIK3R5 PIMREG PIP4K2B PIR PITPNM1 PITPNM2 PKMYT1 PKN3 PLA1A PLA2G2D PLA2G4A PLAAT2 PLAC8 PLAU PLBD1 PLCB2 PLCD1 PLCH2 PLD1 PLD3 PLD4 PLEKHA1 PLEKHG1 PLEKHG2 PLEKHG4 PLEKHM2 PLK1 PLK2 PLK3 PLK4 PLN PLOD1 PLOD2 PLOD3 PLPP5 PLPPR1 PLS3 PLXNA3 PLXNB2 PLXNC1 PMP22 PMVK PNMA2 PNMA3 PNMA8A PNPLA2 PNPLA7 POC1A PODXL POGLUT2 POLA1 POLD1 POLE2 POLH POLM POLQ POLR1G POLRMT POM121 POP1 PPBP PPCDC PPDPF PPFIA4 PPIL1 PPP1R12C PPP1R14A PPP1R14B PPP1R14C PPP1R9A PPP3R1 PPP5C PRC1 PRCD PRDM1 PRDM8 PRELID3A PREX1 PRF1 PRIM2 PRKAG2 PRKAR2B PRKCA PROSER3 PRPF40B PRR18 PRR5L PRR7 PRRG4 PRRT3 PRSS53 PRTN3 PSAT1 PSMA8 PSMC3IP PSPH PSRC1 PSTPIP1 PTAFR PTCD2 PTGER2 PTGER3 PTGER4 PTGR1 PTGS2 PTK2 PTMS PTN PTOV1 PTPN13 PTPN14 PTPN23 PTPN7 PTPRJ PTPRK PTPRS PTTG1 PUS7 PWWP2B PXDN PXMP2 PXMP4 PXN PYCR1 PYGL PYGM PYHIN1 PYROXD2 QDPR QPCT QPRT RAB11FIP5 RAB13 RAB31 RAB32 RAB33A RAB37 RAB38 RACGAP1 RAD51 RAD51AP1 RAD54B RAD54L RAI1 RALGPS1 RAMP1 RANBP3 RAP1GAP2 RAPGEF2 RAPGEF5 RAPGEFL1 RARA RASAL1 RASGEF1B RASGRP2 RASSF6 RASSF7 RAVER1 RAVER2 RBM11 RBM47 RBMS3 RBPMS2 RCBTB2 RDM1 RECQL4 RELB RELL1 REM2 RETREG1 RFLNB RFNG RFX1 RGL1 RGS1 RGS13 RGS16 RGS18 RGS2 RGS20 RGS7 RHOB RIBC2 RIC8B RIDA RILP RIMBP2 RIN3 RIPOR1 RIPOR3 RLN2 RMI1 RNASE2 RNASE3 RNASE6 RNASEH2A RND3 RNF11 RNF125 RNF126 RNF130 RNF144A RNF19B RNF213 RNF217 ROBO1 ROR1 RPE RPL39L RPP25 RPP40 RPRM RPS4Y1 RPS6KA4 RRAGD RRBP1 RRM2 RRP1 RSKR RTN2 RTP4 RUNX2 RUVBL1 RWDD2B S100A12 S100A4 S100A6 S100A8 S100A9 S1PR1 S1PR2 S1PR4 S1PR5 SAC3D1 SACK1D SAMD1 SAMD15 SAMD9L SAMHD1 SAMSN1 SAP30 SASH1 SAXO2 SCAF1 SCAMP4 SCAMP5 SCARB1 SCCPDH SCD SCD5 SCML1 SCML4 SCN3A SDC1 SDC4 SDF2L1 SDF4 SDHAF1 SDK2 SEC24D SEC31B SELENOM SELENON SELENOP SELPLG SEMA3C SEMA4A SEMA4B SEMA5A SEPTIN10 SEPTIN8 SERINC2 SERP2 SERPINA1 SERPINA9 SERPINB10 SERPINB2 SERPINB6 SERPINH1 SESN1 SESN2 SESTD1 SFI1 SGO2 SGPP2 SH2B2 SH2B3 SH2D1B SH2D2A SH3BP1 SH3BP2 SH3BP4 SH3GLB2 SH3RF1 SHCBP1 SHISA2 SHISAL2A SHROOM2 SHROOM3 SIDT1 SIGIRR SIGLEC10 SIGLEC6 SIK3 SIPA1 SIRPA SKA1 SKA3 SKI SKIL SLAMF7 SLC10A2 SLC12A7 SLC12A8 SLC14A1 SLC15A2 SLC16A1 SLC16A2 SLC16A9 SLC1A1 SLC24A3 SLC25A15 SLC25A27 SLC25A29 SLC25A30 SLC25A34 SLC26A11 SLC26A6 SLC29A1 SLC2A4RG SLC31A1 SLC34A3 SLC35D2 SLC38A11 SLC38A5 SLC39A14 SLC39A3 SLC39A8 SLC40A1 SLC41A2 SLC43A1 SLC45A3 SLC49A4 SLC75A1 SLC7A11 SLC7A3 SLC7A5 SLC8A3 SLCO3A1 SLCO4A1 SLCO5A1 SLFN13 SLX4 SMAD1 SMAD3 SMAD7 SMAGP SMARCAL1 SMC2 SMIM24 SMPDL3A SMPDL3B SMTN SMTNL1 SMURF1 SNAI3 SNAP25 SNTB1 SNX18 SNX33 SOCS2 SOCS3 SORBS3 SORCS1 SORL1 SOX15 SOX5 SOX9 SPAG5 SPATA24 SPC24 SPC25 SPI1 SPIN4 SPINK2 SPINK6 SPINT1 SPOCK2 SPON2 SPP1 SPPL2B SPR SPRED2 SPRN SPRR3 SPRY1 SPRY2 SPRY4 SREBF1 SSPN SSTR2 SSTR3 ST3GAL1 ST6GALNAC3 ST6GALNAC4 ST7 STAC STAP2 STARD10 STARD13 STAT4 STC2 STIL STIM1 STING1 STK16 STMN1 STMN3 STRA6 STRADB STRN4 STT3A STX11 STX3 STXBP6 SUCNR1 SULT1B1 SUOX SUSD3 SUSD5 SUV39H2 SWAP70 SYCP3 SYMPK SYN3 SYNGR3 SYNPO SYNPO2 SYPL2 SYT1 SYTL2 TAC4 TACC3 TAF13 TAL1 TAMALIN TANC1 TANC2 TAS2R4 TBC1D24 TBC1D4 TBC1D9 TBXA2R TBXAS1 TCEAL9 TCF19 TCF7L2 TCL1A TCL1B TCN1 TCP11L2 TEAD1 TEC TECPR2 TEDC1 TEDC2 TENT5A TESK2 TEX9 TFEC TFPI2 TGFB1 TGFBI TGFBR3 TGIF1 TGM2 TGM5 THAP8 THBS1 THOP1 THSD4 THY1 TIAM1 TIGAR TIGD5 TIMM8A TIMP1 TIMP2 TINAG TIPE2 TIPIN TJP2 TK1 TLCD1 TLCD3A TLCD4 TLCD5 TLE1 TLE2 TLE5 TLN1 TLR6 TLR7 TMC8 TMEM106C TMEM120B TMEM135 TMEM143 TMEM150A TMEM160 TMEM175 TMEM198 TMEM200A TMEM201 TMEM204 TMEM220 TMEM229B TMEM273 TMEM37 TMEM38A TMEM38B TMEM45A TMEM60 TMEM63A TMEM71 TMEM88 TMEM8B TMEM97 TMOD2 TMTC1 TMUB1 TNF TNFAIP2 TNFAIP6 TNFRSF13B TNFRSF17 TNFRSF4 TNFRSF8 TNFRSF9 TNFSF10 TNFSF11 TNFSF12 TNFSF13B TNFSF14 TNK1 TNNC1 TNNI2 TNRC18 TOMM40L TOMM5 TOP2A TOP3B TOP6BL TOX TOX2 TP53I3 TP63 TP73 TPM2 TPRG1 TPST1 TPX2 TRAF1 TRAF4 TRAF5 TRAIP TRAM2 TRAPPC14 TRAT1 TREML1 TREML2 TREML4 TRERF1 TRH TRIB1 TRIB2 TRIB3 TRIM22 TRIM58 TRIM65 TRIP13 TROAP TRPM2 TSC2 TSPAN12 TSPAN15 TSPAN32 TSPYL4 TST TTC38 TTC9 TTF2 TTK TUBB1 TUBB2A TUBB2B TUBG1 TUBGCP6 TWSG1 TXNDC16 TYMS TYROBP UAP1 UBE2C UBE2M UBE2S UBE2T UBTD2 UBXN11 UCHL1 UCK1 UGDH UGGT2 UGT2B17 UHRF1 ULBP2 ULBP3 ULK1 UNC13B UNC93B1 UNG USF1 USH1G USP18 USP9Y UTS2 UTY VANGL1 VASH2 VASP VAV3 VCAM1 VCAN VDR VEGFA VENTX VILL VKORC1 VKORC1L1 VLDLR VPREB3 VPS37B VSIG1 VSIR VWA5A WDHD1 WDR27 WDR62 WDR76 WDR86 WDR88 WDR90 WFDC2 WHRN WNT10A WNT2 WNT5A WNT6 XAB2 XAF1 XPO7 XRCC4 YES1 YJEFN3 YPEL1 YPEL2 ZBED2 ZBED3 ZBED8 ZBP1 ZBTB16 ZBTB17 ZBTB20 ZBTB32 ZBTB46 ZBTB5 ZC3H12B ZC3H12C ZC3H18 ZC3H3 ZC3HAV1L ZCCHC18 ZDHHC19 ZDHHC8 ZEB2 ZER1 ZFAND2B ZFAND3 ZFHX4 ZFP28 ZFPM1 ZFY ZMAT1 ZMYND15 ZNF10 ZNF175 ZNF200 ZNF215 ZNF221 ZNF282 ZNF284 ZNF285 ZNF30 ZNF335 ZNF358 ZNF367 ZNF382 ZNF398 ZNF404 ZNF460 ZNF512B ZNF513 ZNF528 ZNF571 ZNF572 ZNF589 ZNF598 ZNF609 ZNF653 ZNF660 ZNF667 ZNF677 ZNF691 ZNF697 ZNF703 ZNF732 ZNF736 ZNF777 ZNF780A ZNF784 ZNF835 ZNF839 ZNF853 ZNF865 ZNF90 ZNRF1 ZPBP2 ZSWIM4 ZSWIM9 ZW10 ZWINT ZYG11A ZZEF1
Column: Table_3.xlsx-Bcell-Unnamed_1
Caption: Click here for additional data file

Genes (330): ABCA1 ADAM19 ADHFE1 AK5 AKT1S1 ALDH1B1 AMN1 ANGPTL6 ANKLE1 ANKRD55 ANLN APOL2 ASB2 ASPM ATN1 ATP9A ATXN2L AURKB B3GNT9 BAX BAZ2B BCL3 BEX3 BEX4 BIRC5 BMF BTBD2 BYSL C14orf132 C21orf58 C9orf72 CAMK1 CASS4 CBS CCDC106 CCDC124 CCDC186 CCL1 CCNF CCR4 CCR9 CD151 CD72 CDC20 CDC25A CDC25C CDC45 CDCA5 CDT1 CELA1 CENPI CENPM CEP55 CFAP126 CIITA CKAP2L CLPB CLPTM1 CMTM8 CNOT3 CREB3L3 CTDSPL CTLA4 CTNNA1 CXCL13 DBN1 DLGAP5 DPYD DSC1 DSCC1 DUSP4 DYRK1B E2F8 EBI3 EDAR EFHC1 EFNA1 EGR2 ENG EPHA1 EPHA4 EPHX2 EPOP ERF EXO1 FAM111B FAM131B FAM169A FANCA FBXL18 FBXL19 FBXL8 FCRL3 FDXR FIRRM FKBP8 FMNL1 FOSL1 FOXM1 FOXP3 FOXRED2 FSD1 FURIN GALK1 GINS2 GIT1 GJB2 GLDC GNG8 GOLIM4 GPA33 GPC1 GPR87 GPRASP1 GPSM2 GPT2 GRINA H2AC14 H2BC13 H2BC14 H2BC17 H2BC9 H3C11 H3C2 H3C3 H3C7 H3C8 H4C13 HABP4 HJURP HNRNPUL2 HPDL ICAM1 IGFBP4 IL17A IL17F IL17RB IL1R2 IL21 IL26 IL2RA IL3 IL5 IL9 INCENP INO80B ITGA6 ITPKA JAKMIP1 JOSD2 KANK2 KCTD11 KCTD17 KDF1 KIF11 KIF20A KIF23 KIF4A KIFC1 KLF16 KLHDC1 KPNA5 KRT1 KRT72 KRT73 LENG9 LIMK1 LRFN1 LRFN4 LRRC3 LYZ MAF MATCAP1 MAZ MND1 MPDU1 MPP7 MS4A1 MTA2 MUC1 MVD MXD3 MYBL2 NAA16 NAP1L3 NCAPG NCAPH NCLN NEFL NEK6 NELL2 NFE2L3 NMUR1 NOG NOL3 NR2F6 NR3C2 NRCAM NT5DC2 NTRK1 PARD6B PCBD1 PCNX3 PCSK5 PDE1B PDGFA PDLIM7 PGAM5 PHOSPHO1 PI16 PKN1 PLBD2 PLK1 PMCH POFUT1 PPBP PPFIA4 PPP1R9B PPP3R1 PPP5C PRICKLE3 PSMC3IP PSPH PTMS PYCR3 RAB13 RAC3 RAD54L RASGRP4 RAVER1 RBM11 REEP2 REM2 REXO1 RGMB RGS16 RHOB RIBC2 RNF19B RPTOR RRAD S100A2 S100A8 S100A9 S100B SAC3D1 SAP30 SBNO2 SCAF1 SCAMP4 SCML1 SELENOM SERPINH1 SESN1 SH3RF3 SHPRH SKA1 SLAMF7 SLC16A3 SLC25A23 SLC29A1 SLC33A2 SLC40A1 SLC4A2 SLCO4A1 SNRPN SPC24 SPC25 SPINK2 SPINT2 SPSB1 SRCAP ST6GALNAC1 TAFA1 TBKBP1 TCEAL1 TEDC2 TGFB1 THEM5 TK1 TLCD1 TLX2 TMEM129 TMEM201 TMEM217 TNFRSF10D TNFRSF4 TNFSF12 TNIP3 TNK1 TOP2A TP53 TPM4 TPX2 TRAIP TRIM23 TRIM65 TROAP TSPAN32 TSPAN6 TST TTC38 TWIST1 TXK UBE2T UCK2 UHRF1 USF1 VSIG1 XRCC3 YIPF2 ZBED2 ZBTB20 ZBTB32 ZDHHC14 ZG16B ZMAT1 ZMYM1 ZNF296 ZNF516 ZNF563 ZNF567 ZNF571 ZNF573 ZNF668 ZNF711 ZNF787 ZSCAN18 ZSWIM4 ZSWIM9
Column: Table_5.xlsx-PTMS_Tcell-Unnamed_1
Caption: Click here for additional data file

Genes (100): AIF1 APOBEC3B ASB16 ASCL2 B3GAT1 BEX3 BIRC5 CADM1 CAPG CBR3 CCNB2 CCRL2 CD27 CDC20 CDC25A CDC25C CDC45 CDCA7 CDCA7L CENPM CENPN CHCHD10 CMKLR1 CXCR3 DDX3Y DLGAP5 DPP4 DUSP4 EIF1AY EIF4EBP1 EPS8L2 FAM131B FGF9 FHL1 GNA15 GNAL GNB4 GZMK H2AC13 H2AC17 H2BC3 H2BC9 H3C2 HAVCR1 HSPB1 IGFBP4 IMMP2L IRF6 ITM2C KDM5D KIF13A KIF18B KIF20A KIF23 KIF2C KIF4A KRT81 LINGO2 LONRF3 LSR LY96 MMP25 MND1 MPDU1 MYBL2 MYOM2 NCAPG NDUFA7 NUAK1 P2RY14 PAFAH1B3 PBK RAB32 RAG1 REEP6 RIBC2 RNASE6 RPS4Y1 SIRPG SKA1 SMIM24 SPC24 SPC25 SPINK2 SPINT2 SPNS3 SPRY2 STYK1 SUSD3 TACC3 TMEM14C TOP2A TPX2 TRIM47 UBASH3A UBASH3B USP9Y VLDLR ZFY ZNF296
Column: Table_5.xlsx-SPINK2_NKcell-Sheet_2_Virtual_sorting_result_of_SPINK2_in_NK_cells
Caption: Click here for additional data file

Genes (378): ACCS ADAM19 ADGRG1 AFAP1L2 AFF3 AGAP1 AGPAT4 AK4 AK5 ALDH2 ALOX5 AMIGO1 ANKRD6 ANLN APBA2 APOBEC3B ARHGAP12 ARHGAP32 ARHGEF10 ARRDC4 ARVCF ASB2 ASCL2 ASF1B AURKA AURKB AXIN2 BAALC BAIAP3 BCAT1 BCO2 BFSP1 BIRC5 BMAL2 BOK BTK BUB1 BUB1B C1orf162 C1orf74 C8G CACNA2D2 CACNA2D3 CAPN5 CAPS CARNS1 CCDC120 CCDC78 CCDC9B CCL1 CCNB1 CCNB2 CCNF CD14 CD160 CD1C CD1D CD300LF CD33 CD70 CD82 CDC20 CDC25C CDC45 CDC6 CDCA2 CDCA3 CDCA5 CDCA8 CDHR1 CDK1 CDKN3 CDT1 CEBPA CELSR1 CENPA CENPF CENPM CENPQ CENPW CEP126 CEP55 CFAP410 CFD CFP CHAC1 CHEK1 CIMIP2B CKAP2L CLEC10A CLEC12B CLEC7A CLIC4 CLNK CLSPN CMKLR1 COL13A1 COL24A1 COL4A4 COLQ COXFA4L3 CPNE2 CPVL CSF1 CSTA CTLA4 CUEDC1 CXCL10 CXCL9 CYP1B1 CYTH3 D2HGDH DAB2 DEPDC1 DEPDC1B DLG5 DLGAP5 DLL1 DMKN DNAH1 DPEP2 DPPA4 DRC2 DTL DTX1 DTX3 DUSP4 EFHC2 EGR1 EGR2 ENC1 ENO2 ENPP5 ERBB2 ERMN ESCO2 ESPL1 F13A1 FAM111B FBLN2 FBXO32 FCER1A FCHSD1 FCN1 FCRL3 FLNB FLT3 FLYWCH1 FOS FOSB FRAT1 FRY FXYD7 GEM GINS1 GINS2 GLI4 GNA15 GNRH1 GOLGA7B GPR171 GPRASP1 H3C6 HASPIN HCK HES4 HHEX HJURP HMGB3 HMMR ICOS IL2RA IL6R IL7R IQCN IRF4 IRS2 ISYNA1 ITGA1 ITGA6 JMY KANK3 KCNK5 KCTD12 KIF11 KIF14 KIF15 KIF18B KIF20A KIF23 KIF2C KIF4A KIFC2 KLF11 KLF4 KLF8 KLHL11 KNL1 KRT72 KRT73 LAMP3 LAYN LCNL1 LDLRAP1 LGALS2 LGR6 LILRA1 LILRB2 LIME1 LMO2 LRRC25 LY9 LYZ MAGOHB MAP4K2 MCM10 MELK MIB2 MND1 MNDA MPEG1 MS4A1 MXD4 MYBL2 MYH3 MYO15B NAP1L3 NATD1 NCAPG NCAPH NCF4 NDFIP2 NDRG2 NEIL1 NEIL3 NEK2 NFE2 NMUR1 NR1D2 NR3C2 NRBP2 NRXN2 NTN5 NTNG2 NUSAP1 ODAD1 OIP5 P2RY13 PACSIN1 PBK PCBD1 PCOLCE PDZD4 PELI2 PERP PGGHG PHGDH PHLDA1 PIMREG PITPNM2 PKMYT1 PLAU PLBD1 PLCB2 PLCH2 PLEC PLEKHG3 PLK1 PLK2 PLXDC1 PLXND1 POC1A POU6F1 PPM1L PPP1R14A PPP1R9A PRAG1 PRAM1 PRC1 PRR7 PSAT1 PSD2 PTGDS PWWP2B PYCR1 PYROXD2 RAD51 RAD54L RAP1GAP2 RASGEF1A RASGRP2 RASGRP4 RCVRN REM2 RGS16 RIMKLB RTN1 S100A12 S100A8 S100A9 SACK1D SBK1 SCML1 SDC4 SEC31B SERPINA1 SGSM1 SH3BP4 SHTN1 SIK1 SKA1 SKA3 SLC14A1 SLC1A5 SLC27A2 SLC43A3 SLC7A11 SLCO4A1 SLITRK5 SNX30 SORCS2 SOX13 SPC24 SPC25 SPON2 SPP1 SULF2 SVIL TAMALIN TANC2 TBKBP1 TGFBI TIE1 TIMP2 TK1 TLE2 TMEM170B TNF TNFRSF9 TNFSF14 TOP2A TPM2 TPX2 TRAM2 TRIP13 TROAP TSC22D1 TSPAN18 TSPAN32 TTC16 TTC22 TTK UBE2C UBE2T ULK1 USP6NL UST UTS2 VILL VXN WDFY4 WNT10B WNT11 ZCCHC14 ZMAT1 ZMAT4 ZNF251 ZNF276 ZNF335 ZNF358 ZNF365 ZNF516 ZNF571 ZNF683 ZNF711 ZNF831 ZNF853 ZSCAN18
Column: Table_5.xlsx-CDHR1_NK-Sheet_3_Virtual_sorting_result_of_CDHR1_in_NK_cells
Caption: Click here for additional data file

Genes (128): AICDA ANGPTL1 ANLN APOBEC3B ASB2 ASPM AURKA AURKB BCAT1 BIK BRCA1 BUB1 BUB1B CARNS1 CCNB1 CCNB2 CDC20 CDC25A CDC25C CDC45 CDC6 CDCA3 CDCA5 CDCA7 CDCA8 CDK1 CDKN2C CDKN3 CDT1 CENPE CENPF CEP55 CHAC1 CHEK1 CKAP2L CNTNAP2 CPXM1 CRIP2 CTNNAL1 DCAF12 DEPDC1B DIAPH3 DLGAP5 DSCC1 DTL E2F7 E2F8 ECT2 ESPL1 EXO1 FBLN2 FBXO16 FBXO43 GFI1 GINS2 H1-0 H3C8 HJURP HMMR IL13RA1 IL6 IQCN IRS2 KCNN3 KEAP1 KIF11 KIF14 KIF15 KIF18B KIF20A KIF23 KIF2C KIF4A KLF11 LIX1 MCM10 MELK MELTF MKI67 MND1 MYBL2 MYO6 NCAPG NCAPH NEK2 NT5DC2 NUF2 P2RY14 PAQR4 PBK PCLAF PIF1 PLK4 PLXNB2 POLQ PPP1R14A PSAT1 RAD51 RAD54L RCBTB2 RRM2 S1PR2 SHCBP1 SKA1 SKA3 SLC1A1 SLC38A11 SPC24 SPC25 TAMALIN TCEAL9 TIAM1 TK1 TOP2A TPX2 TST TTK TUBG1 TYMS UBE2C UBE2T UCHL1 UHRF1 VDR ZBTB16 ZNF703 ZNRF1 ZWINT
Column: Table_5.xlsx-DCAF12_Bcell-Sheet_4_Virtual_sorting_result_of_DCAF12_in_B_cells
Caption: Click here for additional data file

Paper: PMC10018129 (part 2 of 2)
